Paper: PMC7196786 (part 1 of 2)
Source: Rummagene, which extracts columns of genes from supplementary tables. Genes are given as human symbols even where the study used another organism, and not in the table's order.

Column: pnas.1912139117.sd06.xlsx-Transcription_Factor_PPIs-term
Genes (58): AIRE, AR, ATF2, BRCA1, CEBPA, CEBPB, CHD1, CREB1, CREM, CTNNB1, E2F1, EGR1, EP300, EPAS1, ESR1, ESR2, FOXP3, GFI1B, HDAC2, HTT, ILF2, ILF3, JUN, LYL1, MAX, MYB, MYC, NANOG, NEUROD1, NFATC1, NFKB1, NR3C1, NR4A1, PAX5, PML, POU5F1, PPARG, RAD21, RCOR1, SETDB1, SIRT3, SMAD1, SMAD2, SMAD3, SMAD4, SP1, SPI1, SREBF2, SRF, STAT6, TAL1, TCF12, TCF3, TP53, TP63, UBTF, YY1, ZEB1

Column: pnas.1912139117.sd06.xlsx-Enrichr_Submissions_TF-Gene_Coo-term
Genes (1576): ADAMTS17, ADAMTS19, ADAR, ADNP, ADNP2, AEBP2, AFF1, AFF3, AFF4, AHDC1, AHR, AIRE, AKAP8, AKAP8L, AKNA, ALX1, ALX3, ALX4, ANAPC2, ANKZF1, APTX, AR, ARGFX, ARID2, ARID3A, ARID5B, ARNT, ARNT2, ARX, ASCL1, ASCL2, ASCL3, ASCL4, ASH1L, ATF1, ATF2, ATF3, ATF4, ATF5, ATF6, ATF7, ATMIN, ATOH1, ATOH8, ATXN7, BACH1, BACH2, BARHL1, BARHL2, BARX1, BARX2, BATF, BATF2, BATF3, BAZ2B, BBX, BCL11A, BCL11B, BCL6, BCL6B, BCLAF1, BMAL1, BMAL2, BMP2, BNC1, BNC2, BOLA3, BPNT1, BRD9, BSX, CAMTA1, CAMTA2, CARHSP1, CASZ1, CBFB, CBLL2, CBX2, CCDC71, CD36, CDC5L, CDX1, CDX2, CDX4, CEBPA, CEBPB, CEBPE, CEBPG, CEBPZ, CENPB, CENPT, CHD1, CHD2, CHD6, CHD7, CHD9, CHRAC1, CIC, CIZ1, CLOCK, COPS2, COPS3, COPS4, CPSF4, CPSF4L, CPXCR1, CREB1, CREB3, CREB3L1, CREB3L2, CREB3L3, CREB3L4, CREB5, CREBL2, CREBZF, CREM, CRX, CSDC2, CSDE1, CTCF, CTCFL, CUL1, CUL2, CUL3, CUL4A, CUL4B, CUL5, CUX1, CUX2, CXXC1, DACH1, DACH2, DBP, DBX1, DBX2, DDIT3, DEAF1, DEK, DEPDC1, DEPDC1B, DEPDC5, DEPDC7, DHX34, DHX57, DLX1, DLX2, DLX3, DLX4, DLX5, DLX6, DMAP1, DMBX1, DMRT1, DMRT2, DMRT3, DMRTA1, DMRTA2, DMRTB1, DMRTC2, DMTF1, DNAJC1, DNAJC2, DNAJC21, DOT1L, DPF1, DPF2, DPF3, DPRX, DR1, DRAP1, DRGX, DSP, DUXA, DVL1, DVL3, DZIP1, DZIP1L, E2F3, E2F5, E2F6, E2F8, EBF1, EBF3, EBF4, EDF1, EEA1, EGR1, EGR2, EGR3, EGR4, EHF, EIF3K, ELF2, ELF3, ELF4, ELF5, ELK3, ELK4, EMX1, EMX2, EN1, EN2, EOMES, EP400, EPAS1, ERF, ERG, ESR1, ESR2, ESRRA, ESRRB, ESRRG, ESX1, ETS1, ETS2, ETV1, ETV2, ETV3, ETV3L, ETV4, ETV5, ETV6, ETV7, EVX1, EVX2, EWSR1, EXOC2, EZH1, FAM170A, FAM171B, FARSA, FARSB, FBN1, FERD3L, FEV, FEZF1, FEZF2, FGD1, FIGLA, FIZ1, FLI1, FMNL2, FOS, FOSB, FOSL1, FOSL2, FOXA1, FOXA2, FOXA3, FOXB1, FOXB2, FOXC1, FOXC2, FOXD2, FOXD3, FOXD4, FOXD4L1, FOXD4L5, FOXE1, FOXF1, FOXF2, FOXG1, FOXH1, FOXI1, FOXI2, FOXJ1, FOXJ2, FOXJ3, FOXK1, FOXL1, FOXL2, FOXM1, FOXN1, FOXN2, FOXN3, FOXN4, FOXO1, FOXO3, FOXO4, FOXO6, FOXP1, FOXP2, FOXP3, FOXP4, FOXQ1, FOXR1, FOXR2, FOXS1, GABPA, GATA1, GATA2, GATA3, GATA4, GATA5, GATA6, GATAD1, GATAD2B, GBX1, GBX2, GCM1, GCM2, GFI1, GFI1B, GLI1, GLI2, GLI3, GLIS1, GLIS2, GLIS3, GMEB1, GMEB2, GPR155, GRHL1, GRHL2, GRHL3, GRM6, GSC, GSC2, GSX1, GSX2, GTF2E2, GTF2F1, GTF2F2, GTF2H2, GTF2IRD2, GTF2IRD2B, GTF3A, GZF1, H1-0, H1-1, H1-10, H1-2, H1-3, H1-4, H1-5, H1-6, H1-8, HAND1, HAND2, HBP1, HDX, HELT, HELZ, HES1, HES2, HES3, HES4, HES5, HES6, HES7, HESX1, HEY1, HEY2, HEYL, HHEX, HIC1, HIC2, HIF1A, HIF3A, HIVEP1, HIVEP2, HIVEP3, HLF, HLX, HMBOX1, HMG20A, HMG20B, HMGA1, HMGA2, HMGB1, HMGB2, HMGB3, HMGB4, HMX1, HMX2, HMX3, HNF1A, HNF1B, HNF4A, HNF4G, HOMEZ, HOPX, HOXA1, HOXA10, HOXA11, HOXA13, HOXA2, HOXA3, HOXA4, HOXA5, HOXA6, HOXA7, HOXA9, HOXB1, HOXB13, HOXB2, HOXB3, HOXB4, HOXB5, HOXB6, HOXB7, HOXB8, HOXB9, HOXC10, HOXC11, HOXC12, HOXC13, HOXC4, HOXC5, HOXC6, HOXC8, HOXC9, HOXD1, HOXD10, HOXD11, HOXD12, HOXD13, HOXD3, HOXD4, HOXD8, HOXD9, HP1BP3, HSF2, HSF4, HSF5, ID1, ID2, ID3, ID4, IFI16, IKZF1, IKZF2, IKZF3, IKZF4, IKZF5, INF2, INSM1, INSM2, IRF1, IRF2, IRF3, IRF4, IRF5, IRF6, IRF7, IRF8, IRF9, IRX1, IRX2, IRX3, IRX4, IRX5, IRX6, ISL1, ISL2, ISX, JAZF1, JDP2, JRKL, JUN, JUNB, JUND, KAT5, KCMF1, KIAA1549, KIN, KLF1, KLF10, KLF11, KLF12, KLF13, KLF14, KLF15, KLF16, KLF17, KLF2, KLF3, KLF4, KLF5, KLF6, KLF7, KLF8, KLF9, LARP1, LARP4, LARP6, LBX1, LBX2, LCOR, LCORL, LEF1, LENG9, LEUTX, LGR4, LHX1, LHX2, LHX3, LHX4, LHX5, LHX6, LHX8, LHX9, LIN28B, LMX1A, LMX1B, LYL1, MACF1, MAEL, MAF, MAFA, MAFB, MAFF, MAFG, MAFK, MATR3, MAX, MAZ, MBD1, MBD2, MBD3, MBD4, MBNL1, MBNL2, MBNL3, MECP2, MEF2A, MEF2B, MEF2C, MEF2D, MEIS1, MEIS2, MEIS3, MEOX1, MEOX2, MESP1, MESP2, MET, MGA, MGMT, MIER1, MIER3, MINK1, MITF, MIXL1, MKRN1, MKRN2, MKRN3, MKX, MLLT3, MLX, MLXIP, MLXIPL, MNT, MNX1, MRPL28, MRRF, MSC, MSGN1, MST1R, MSX1, MSX2, MTA1, MTA2, MTA3, MXD1, MXD3, MXD4, MXI1, MYB, MYBL1, MYBL2, MYC, MYCN, MYF5, MYF6, MYNN, MYOD1, MYOG, MYSM1, MYT1, MYT1L, MZF1, NANOG, NCOA1, NCOA2, NCOA3, NCOR1, NCOR2, NEUROD1, NEUROD2, NEUROD4, NEUROD6, NEUROG1, NEUROG2, NEUROG3, NFAT5, NFATC1, NFATC2, NFATC3, NFATC4, NFE2, NFE2L1, NFE2L2, NFE2L3, NFIA, NFIB, NFIC, NFIL3, NFIX, NFKB1, NFKB2, NFX1, NFXL1, NFYA, NFYB, NFYC, NHLH1, NHLH2, NKRF, NOBOX, NOTO, NPAS1, NPAS2, NPAS3, NPAS4, NR0B1, NR0B2, NR1D1, NR1D2, NR1H2, NR1H3, NR1H4, NR1I2, NR1I3, NR2C1, NR2C2, NR2E1, NR2E3, NR2F1, NR2F2, NR2F6, NR3C1, NR3C2, NR4A1, NR4A2, NR4A3, NR5A1, NR5A2, NR6A1, NRF1, NRK, NRL, NUFIP1, OLIG1, OLIG2, OLIG3, ONECUT1, ONECUT2, ONECUT3, OSR2, OTOP3, OTP, OTX1, OTX2, OVOL1, OVOL2, PARP12, PATZ1, PAWR, PAX1, PAX2, PAX3, PAX4, PAX5, PAX6, PAX7, PAX8, PAX9, PBRM1, PBX1, PBX2, PBX3, PBX4, PCSK6, PDS5B, PDX1, PGR, PHB2, PHF20, PHF21A, PHOX2A, PHOX2B, PITX1, PITX2, PITX3, PKHD1, PKHD1L1, PKNOX1, PKNOX2, PLAG1, PLAGL1, PLAGL2, PLEK, PLEK2, PLEKHA4, PLXNA1, PLXNA2, PLXNA3, PLXNA4, PLXNB1, PLXNB2, PLXNB3, PLXNC1, PLXND1, PMS1, POGK, POGZ, POLE3, POLE4, POLR2L, POU1F1, POU2F1, POU2F2, POU2F3, POU3F1, POU3F2, POU3F3, POU3F4, POU4F1, POU4F2, POU4F3, POU5F1, POU6F1, POU6F2, PPARA, PPARD, PPARG, PPP1R10, PPP1R13L, PPP2R3B, PRB3, PRB4, PRDM1, PRDM10, PRDM12, PRDM13, PRDM14, PRDM16, PRDM2, PRDM4, PRDM5, PRDM6, PRDM7, PRDM8, PRDM9, PREB, PROP1, PROX1, PRR12, PRR3, PRRX1, PRRX2, PSMD11, PSMD12, PTF1A, RAG1, RAPGEF3, RAPGEF4, RAPGEF5, RARA, RARB, RARG, RAX, RAX2, RBAK, RBM10, RBM20, RBM22, RBM26, RBM5, RBPJ, RBPJL, RC3H1, RC3H2, RCOR1, RCOR2, RCOR3, REL, RELA, RELB, RELL2, REPIN1, RERE, REST, RFX2, RFX3, RFX4, RFX5, RFX6, RFX7, RFXANK, RGS11, RGS6, RGS7, RGS9, RHOXF1, RHOXF2, RHOXF2B, RIOK2, RNASE2, RNF113B, RNF114, RNF125, RNF138, RNF166, RORA, RORB, RORC, RPA4, RREB1, RUNX1, RUNX2, RUNX3, RXRA, RXRB, RXRG, SALL1, SALL2, SALL3, SALL4, SATB1, SATB2, SCAPER, SCML4, SCRT1, SCRT2, SEBOX, SEMA4A, SETBP1, SETDB1, SETDB2, SF3A2, SF3A3, SHOX, SHOX2, SHPRH, SIM1, SIM2, SIX1, SIX2, SIX3, SIX4, SIX5, SIX6, SKIL, SLC22A4, SLC2A4RG, SLC30A9, SLC39A10, SLC4A10, SMAD1, SMAD2, SMAD3, SMAD4, SMAD5, SMAD6, SMAD7, SMAD9, SMARCA1, SMARCA5, SMARCC1, SMARCC2, SMARCE1, SNAI1, SNAI2, SNAI3, SOHLH1, SOHLH2, SORBS2, SOX1, SOX10, SOX11, SOX12, SOX13, SOX14, SOX15, SOX17, SOX18, SOX2, SOX21, SOX3, SOX30, SOX4, SOX5, SOX6, SOX7, SOX8, SOX9, SP1, SP100, SP110, SP140, SP2, SP3, SP4, SP5, SP6, SP7, SP8, SPDEF, SPI1, SPIB, SPIC, SREBF1, SREBF2, SRF, SRY, SSB, SSH1, SSH2, SSH3, SSRP1, ST18, STAT1, STAT2, STAT3, STAT4, STAT5A, STAT5B, STAT6, SUZ12, TAL1, TAL2, TAX1BP1, TBR1, TBX1, TBX10, TBX15, TBX18, TBX19, TBX2, TBX20, TBX21, TBX22, TBX3, TBX4, TBX5, TBX6, TBXT, TCEAL8, TCF12, TCF15, TCF20, TCF21, TCF23, TCF24, TCF25, TCF3, TCF4, TCF7, TCF7L1, TCF7L2, TCFL5, TEAD1, TEAD2, TEAD3, TEAD4, TEF, TERF1, TERF2, TERF2IP, TFAM, TFAP2A, TFAP2B, TFAP2C, TFAP2D, TFAP2E, TFCP2, TFCP2L1, TFDP1, TFDP2, TFDP3, TFE3, TFEB, TFEC, TGIF1, TGIF2, TGIF2LX, TGIF2LY, THAP1, THAP10, THAP2, THAP3, THAP6, THAP7, THAP8, THRA, THRB, TIGD2, TIGD3, TIGD4, TIGD5, TIGD6, TIPARP, TLX1, TLX2, TLX3, TOX, TOX2, TOX3, TOX4, TP53, TP63, TP73, TPRX1, TRAFD1, TRERF1, TRIM23, TRIM3, TRIM32, TRPS1, TSC22D1, TSC22D2, TSC22D3, TSC22D4, TSHZ1, TSHZ2, TSHZ3, TUB, TUT4, TUT7, TWIST1, U2AF1, U2AF1L4, UBE2K, UBP1, UBR4, UBTF, UNCX, USF1, USF2, USP39, VAX1, VAX2, VDR, VENTX, VEZF1, VSX1, VSX2, WNT8B, WT1, XBP1, XPA, YBX1, YBX2, YEATS2, YY1, YY2, ZBED1, ZBED2, ZBED3, ZBED4, ZBP1, ZBTB1, ZBTB10, ZBTB11, ZBTB12, ZBTB16, ZBTB17, ZBTB2, ZBTB20, ZBTB22, ZBTB24, ZBTB25, ZBTB26, ZBTB3, ZBTB32, ZBTB33, ZBTB34, ZBTB35, ZBTB37, ZBTB38, ZBTB39, ZBTB4, ZBTB43, ZBTB44, ZBTB46, ZBTB47, ZBTB5, ZBTB6, ZBTB7A, ZBTB7B, ZBTB7C, ZBTB9, ZC3H10, ZC3H11A, ZC3H13, ZC3H15, ZC3H3, ZC3H4, ZC3H6, ZC3H7A, ZC3H7B, ZC3HAV1, ZDHHC11, ZDHHC19, ZEB1, ZEB2, ZFAT, ZFHX2, ZFHX3, ZFHX4, ZFP1, ZFP14, ZFP2, ZFP28, ZFP3, ZFP30, ZFP36, ZFP36L1, ZFP36L2, ZFP37, ZFP41, ZFP42, ZFP57, ZFP62, ZFP64, ZFP82, ZFP90, ZFP91, ZFP92, ZFPM1, ZFPM2, ZFR, ZFR2, ZFX, ZFY, ZFYVE26, ZGPAT, ZHX1, ZHX2, ZHX3, ZIC1, ZIC2, ZIC3, ZIC4, ZIC5, ZIK1, ZIM2, ZIM3, ZKSCAN1, ZKSCAN2, ZKSCAN3, ZKSCAN4, ZKSCAN5, ZMAT1, ZMAT2, ZMAT3, ZMAT4, ZMAT5, ZNF10, ZNF101, ZNF107, ZNF114, ZNF117, ZNF12, ZNF124, ZNF132, ZNF133, ZNF134, ZNF135, ZNF136, ZNF138, ZNF14, ZNF140, ZNF143, ZNF146, ZNF148, ZNF154, ZNF155, ZNF157, ZNF16, ZNF160, ZNF165, ZNF169, ZNF174, ZNF175, ZNF177, ZNF18, ZNF182, ZNF184, ZNF189, ZNF19, ZNF195, ZNF197, ZNF2, ZNF20, ZNF200, ZNF202, ZNF205, ZNF207, ZNF208, ZNF211, ZNF212, ZNF214, ZNF215, ZNF217, ZNF219, ZNF22, ZNF221, ZNF222, ZNF223, ZNF224, ZNF226, ZNF227, ZNF229, ZNF23, ZNF230, ZNF232, ZNF233, ZNF234, ZNF235, ZNF236, ZNF239, ZNF24, ZNF248, ZNF25, ZNF250, ZNF251, ZNF253, ZNF254, ZNF256, ZNF257, ZNF26, ZNF260, ZNF263, ZNF264, ZNF266, ZNF267, ZNF268, ZNF273, ZNF274, ZNF275, ZNF276, ZNF277, ZNF280A, ZNF280B, ZNF280D, ZNF281, ZNF282, ZNF283, ZNF284, ZNF286A, ZNF287, ZNF292, ZNF296, ZNF3, ZNF30, ZNF300, ZNF302, ZNF304, ZNF311, ZNF316, ZNF318, ZNF319, ZNF32, ZNF320, ZNF324, ZNF326, ZNF329, ZNF331, ZNF333, ZNF334, ZNF337, ZNF33A, ZNF33B, ZNF34, ZNF343, ZNF345, ZNF346, ZNF347, ZNF35, ZNF350, ZNF354A, ZNF354B, ZNF354C, ZNF358, ZNF362, ZNF365, ZNF366, ZNF37A, ZNF382, ZNF383, ZNF385A, ZNF385B, ZNF385C, ZNF385D, ZNF391, ZNF394, ZNF395, ZNF396, ZNF398, ZNF404, ZNF407, ZNF408, ZNF41, ZNF410, ZNF414, ZNF415, ZNF416, ZNF418, ZNF419, ZNF420, ZNF423, ZNF425, ZNF426, ZNF428, ZNF429, ZNF43, ZNF430, ZNF432, ZNF433, ZNF436, ZNF438, ZNF439, ZNF44, ZNF440, ZNF442, ZNF443, ZNF444, ZNF445, ZNF446, ZNF449, ZNF45, ZNF451, ZNF454, ZNF460, ZNF462, ZNF467, ZNF468, ZNF470, ZNF471, ZNF473, ZNF474, ZNF479, ZNF48, ZNF480, ZNF483, ZNF484, ZNF485, ZNF486, ZNF487, ZNF488, ZNF490, ZNF491, ZNF493, ZNF496, ZNF497, ZNF500, ZNF501, ZNF502, ZNF503, ZNF506, ZNF507, ZNF510, ZNF512, ZNF512B, ZNF513, ZNF516, ZNF517, ZNF518A, ZNF518B, ZNF521, ZNF524, ZNF526, ZNF528, ZNF529, ZNF532, ZNF536, ZNF540, ZNF541, ZNF543, ZNF546, ZNF547, ZNF548, ZNF549, ZNF550, ZNF551, ZNF552, ZNF554, ZNF555, ZNF556, ZNF557, ZNF558, ZNF559, ZNF560, ZNF562, ZNF563, ZNF564, ZNF565, ZNF566, ZNF568, ZNF57, ZNF570, ZNF571, ZNF572, ZNF573, ZNF575, ZNF577, ZNF578, ZNF579, ZNF580, ZNF581, ZNF582, ZNF583, ZNF584, ZNF585A, ZNF586, ZNF587, ZNF589, ZNF595, ZNF596, ZNF597, ZNF599, ZNF600, ZNF605, ZNF606, ZNF607, ZNF608, ZNF610, ZNF611, ZNF613, ZNF615, ZNF616, ZNF618, ZNF619, ZNF622, ZNF623, ZNF624, ZNF625, ZNF626, ZNF627, ZNF628, ZNF629, ZNF639, ZNF641, ZNF644, ZNF646, ZNF648, ZNF649, ZNF652, ZNF654, ZNF655, ZNF658, ZNF660, ZNF662, ZNF664, ZNF665, ZNF667, ZNF668, ZNF671, ZNF672, ZNF674, ZNF675, ZNF676, ZNF677, ZNF679, ZNF680, ZNF681, ZNF682, ZNF683, ZNF684, ZNF688, ZNF689, ZNF69, ZNF691, ZNF692, ZNF695, ZNF696, ZNF697, ZNF699, ZNF7, ZNF70, ZNF700, ZNF701, ZNF703, ZNF704, ZNF705A, ZNF705D, ZNF706, ZNF707, ZNF708, ZNF709, ZNF71, ZNF710, ZNF711, ZNF713, ZNF716, ZNF717, ZNF718, ZNF721, ZNF738, ZNF740, ZNF746, ZNF747, ZNF750, ZNF75A, ZNF75D, ZNF76, ZNF761, ZNF763, ZNF764, ZNF765, ZNF768, ZNF77, ZNF771, ZNF772, ZNF774, ZNF775, ZNF776, ZNF777, ZNF778, ZNF780A, ZNF780B, ZNF782, ZNF783, ZNF784, ZNF786, ZNF790, ZNF792, ZNF793, ZNF799, ZNF8, ZNF80, ZNF800, ZNF804A, ZNF804B, ZNF805, ZNF81, ZNF821, ZNF823, ZNF827, ZNF83, ZNF830, ZNF831, ZNF835, ZNF836, ZNF839, ZNF84, ZNF841, ZNF843, ZNF846, ZNF85, ZNF875, ZNF90, ZNF91, ZNF92, ZNF98, ZNF99, ZNFX1, ZRSR2, ZSCAN1, ZSCAN10, ZSCAN12, ZSCAN16, ZSCAN18, ZSCAN2, ZSCAN20, ZSCAN23, ZSCAN4, ZSCAN5A, ZSCAN5B, ZSCAN5C, ZXDA, ZXDB, ZXDC, ZZZ3

Column: pnas.1912139117.sd06.xlsx-WikiPathways_2019_Mouse-genes
Genes (15): CEBPD, COL1A1, COX6C, CXCL1, CYB5A, ENTPD2, GSN, HSPA5, LAMA2, MMP2, RAMP2, SELENOK, SPP1, SPRY2, TCF4

Column: pnas.1912139117.sd06.xlsx-Panther_2016-genes
Genes (6): GSN, HSPA5, MMP2, RASGRP2, SEC11C, SPRY2

Column: pnas.1912139117.sd05.xlsx-Transcription_Factor_PPIs-term
Genes (216): AR, ATF1, ATF2, ATF3, BACH1, BATF, BCL11A, BCL11B, BCL3, BCOR, BHLHE40, BMI1, BRCA1, BRF1, BRF2, CBFB, CBX3, CCND1, CCNE1, CDKN1B, CDKN2AIP, CDX2, CEBPA, CEBPB, CEBPZ, CHD1, CHD2, CHD7, CNOT3, CREB1, CREM, CTCF, CTNNB1, CUX1, DACH1, E2F1, E2F4, E2F6, EED, EGR1, ELF1, ELK1, ELK4, EP300, EPAS1, ERG, ESR1, ESR2, ESRRA, ESRRB, ETS1, ETS2, EZH2, FLI1, FOS, FOXM1, FOXP3, GABPB1, GATA1, GATA2, GATA3, GATA4, GLI1, GTF2B, GTF3C2, HCFC1, HDAC2, HDAC8, HIF1A, HMGN3, HNF1A, HOXD13, HSF1, HTT, IKZF1, ILF2, ILF3, IRF1, IRF3, IRF4, IRF6, IRF8, JUN, JUNB, JUND, KAT2A, KDM5A, KDM5B, KDM6A, KLF2, KLF4, KLF5, KLF9, KRT7, LMO2, MAFK, MAX, MAZ, MBD4, MEF2C, MITF, MTA3, MXI1, MYB, MYBL1, MYBL2, MYC, MYCN, NACC1, NANOG, NCOA1, NCOR1, NFATC1, NFE2, NFE2L2, NFIC, NFKB1, NFYA, NFYB, NOD2, NOTCH1, NR0B1, NR1I2, NR2F2, NR3C1, NR4A1, NRF1, PAX3, PCGF2, PDX1, PHF8, PML, POLE, POLR2A, POLR3A, POU2F2, POU3F2, POU5F1, PPARG, PPARGC1A, RAD21, RARA, RARG, RBM15, RCOR1, RCOR3, REST, RNF2, RUNX1, RUNX3, RXRA, SALL1, SALL4, SETDB1, SIN3A, SIN3B, SIRT3, SIRT6, SIX5, SMAD1, SMAD2, SMAD3, SMAD4, SMARCA4, SMARCB1, SMARCC1, SMARCC2, SMC3, SOX2, SP1, SP3, SP4, SPI1, SREBF1, SREBF2, STAT1, STAT2, STAT3, STAT4, STAT5A, STAT5B, STAT6, SUZ12, TAF1, TAF7, TAL1, TARDBP, TBL1XR1, TBP, TCF12, TCF3, TCF4, TCF7L2, TCOF1, TEAD4, TFAP2A, TFAP2C, THAP11, TP53, TP63, TRIM28, UBTF, UPF1, USF1, USF2, VDR, WRNIP1, XRCC4, YAP1, YY1, ZBTB33, ZBTB7B, ZFP42, ZNF143, ZNF148, ZNF217

Column: pnas.1912139117.sd05.xlsx-Enrichr_Submissions_TF-Gene_Coo-term
Genes (1713): ADAMTS17, ADAMTS19, ADAR, ADNP, ADNP2, AEBP2, AFF1, AFF3, AFF4, AHCTF1, AHDC1, AHR, AIRE, AKAP8, AKAP8L, AKNA, ALX1, ALX3, ALX4, ANAPC2, ANKZF1, APTX, AR, ARGFX, ARID2, ARID3A, ARID5B, ARNT, ARNT2, ARX, ASCL1, ASCL2, ASCL3, ASCL4, ASH1L, ATF1, ATF2, ATF3, ATF4, ATF5, ATF6, ATF7, ATMIN, ATOH1, ATOH7, ATOH8, ATXN7, BACH1, BACH2, BARHL1, BARHL2, BARX1, BARX2, BATF, BATF2, BATF3, BAZ2A, BAZ2B, BBX, BCL11A, BCL11B, BCL6, BCL6B, BCLAF1, BDP1, BMAL1, BMAL2, BMP2, BNC1, BNC2, BOLA1, BOLA3, BPNT1, BRD9, BRPF1, BSX, CAMTA1, CAMTA2, CARHSP1, CASP8AP2, CASZ1, CBFB, CBLL1, CBLL2, CBX2, CCDC71, CD36, CDC5L, CDX1, CDX2, CDX4, CEBPA, CEBPB, CEBPE, CEBPG, CEBPZ, CENPB, CENPT, CHD1, CHD2, CHD6, CHD7, CHD9, CHRAC1, CIC, CIZ1, CLOCK, COPS2, COPS3, COPS4, CPSF4, CPSF4L, CPXCR1, CREB1, CREB3, CREB3L1, CREB3L2, CREB3L3, CREB3L4, CREB5, CREBL2, CREBZF, CREM, CRX, CSDC2, CSDE1, CTCF, CTCFL, CUL1, CUL2, CUL3, CUL4A, CUL4B, CUL5, CUX1, CUX2, CXXC1, DACH1, DACH2, DBP, DBX1, DBX2, DDIT3, DEAF1, DEK, DEPDC1, DEPDC1B, DEPDC4, DEPDC5, DEPDC7, DHX34, DHX57, DLX1, DLX2, DLX3, DLX4, DLX5, DLX6, DMAP1, DMBX1, DMC1, DMRT1, DMRT2, DMRT3, DMRTA1, DMRTA2, DMRTB1, DMRTC2, DMTF1, DNAJC1, DNAJC2, DNAJC21, DOT1L, DPF1, DPF2, DPF3, DPRX, DR1, DRAP1, DRGX, DSP, DUS3L, DUSP12, DUXA, DVL1, DVL2, DVL3, DZIP1, DZIP1L, E2F1, E2F2, E2F3, E2F4, E2F5, E2F6, E2F7, E2F8, E4F1, EBF1, EBF3, EBF4, EDF1, EEA1, EGR1, EGR2, EGR3, EGR4, EHF, EIF3K, ELF2, ELF3, ELF4, ELF5, ELK3, ELK4, EMX1, EMX2, EN1, EN2, EOMES, EP400, EPAS1, ERF, ERG, ESR1, ESR2, ESRRA, ESRRB, ESRRG, ESX1, ETS1, ETS2, ETV1, ETV2, ETV3, ETV3L, ETV4, ETV5, ETV6, ETV7, EVX1, EVX2, EWSR1, EXOC2, EZH1, EZH2, FAM170A, FAM171B, FARSA, FARSB, FBN1, FBXO41, FERD3L, FEV, FEZF1, FEZF2, FGD1, FIGLA, FIZ1, FLI1, FMNL2, FOS, FOSB, FOSL1, FOSL2, FOXA1, FOXA2, FOXA3, FOXB1, FOXB2, FOXC1, FOXC2, FOXD2, FOXD3, FOXD4, FOXD4L1, FOXD4L3, FOXD4L5, FOXD4L6, FOXE1, FOXE3, FOXF1, FOXF2, FOXG1, FOXH1, FOXI1, FOXI2, FOXJ1, FOXJ2, FOXJ3, FOXK1, FOXK2, FOXL1, FOXL2, FOXM1, FOXN1, FOXN2, FOXN3, FOXN4, FOXO1, FOXO3, FOXO4, FOXO6, FOXP1, FOXP2, FOXP3, FOXP4, FOXQ1, FOXR1, FOXR2, FOXS1, GABPA, GABPB1, GATA1, GATA2, GATA3, GATA4, GATA5, GATA6, GATAD1, GATAD2A, GATAD2B, GBX1, GBX2, GCM1, GCM2, GFI1, GFI1B, GLI1, GLI2, GLI3, GLIS1, GLIS2, GLIS3, GMEB1, GMEB2, GON4L, GPATCH8, GPR155, GRHL1, GRHL2, GRHL3, GRM6, GSC, GSC2, GSX1, GSX2, GTF2E2, GTF2F1, GTF2F2, GTF2H2, GTF2IRD2, GTF2IRD2B, GTF3A, GZF1, H1-0, H1-1, H1-10, H1-2, H1-3, H1-4, H1-5, H1-6, H1-8, HAND1, HAND2, HBP1, HDX, HELT, HELZ, HES1, HES2, HES3, HES4, HES5, HES6, HES7, HESX1, HEY1, HEY2, HEYL, HHEX, HIC1, HIC2, HIF1A, HIF3A, HIVEP1, HIVEP2, HIVEP3, HLF, HLX, HMBOX1, HMG20A, HMG20B, HMGA1, HMGA2, HMGB1, HMGB2, HMGB3, HMGB4, HMX1, HMX2, HMX3, HNF1A, HNF1B, HNF4A, HNF4G, HOMEZ, HOPX, HOXA1, HOXA10, HOXA11, HOXA13, HOXA2, HOXA3, HOXA4, HOXA5, HOXA6, HOXA7, HOXA9, HOXB1, HOXB13, HOXB2, HOXB3, HOXB4, HOXB5, HOXB6, HOXB7, HOXB8, HOXB9, HOXC10, HOXC11, HOXC12, HOXC13, HOXC4, HOXC5, HOXC6, HOXC8, HOXC9, HOXD1, HOXD10, HOXD11, HOXD12, HOXD13, HOXD3, HOXD4, HOXD8, HOXD9, HP1BP3, HSF2, HSF4, HSF5, ID1, ID2, ID3, ID4, IFI16, IKZF1, IKZF2, IKZF3, IKZF4, IKZF5, INF2, INSM1, INSM2, IRF1, IRF2, IRF3, IRF4, IRF5, IRF6, IRF7, IRF8, IRF9, IRX1, IRX2, IRX3, IRX4, IRX5, IRX6, ISL1, ISL2, ISX, JAZF1, JDP2, JRKL, JUN, JUNB, JUND, KAT5, KCMF1, KIAA1549, KIN, KLF1, KLF10, KLF11, KLF12, KLF13, KLF14, KLF15, KLF16, KLF17, KLF2, KLF3, KLF4, KLF5, KLF6, KLF7, KLF8, KLF9, KNTC1, KRABD5, LARP1, LARP4, LARP6, LARP7, LBX1, LBX2, LCOR, LCORL, LEF1, LENG9, LEUTX, LGR4, LHX1, LHX2, LHX3, LHX4, LHX5, LHX6, LHX8, LHX9, LIN28B, LMX1A, LMX1B, LYL1, MACF1, MAEL, MAF, MAFA, MAFB, MAFF, MAFG, MAFK, MATR3, MAX, MAZ, MBD1, MBD2, MBD3, MBD4, MBNL1, MBNL2, MBNL3, MECP2, MEF2A, MEF2B, MEF2C, MEF2D, MEIS1, MEIS2, MEIS3, MEOX1, MEOX2, MESP1, MESP2, MET, MGA, MGMT, MIER1, MIER2, MIER3, MINK1, MITF, MIXL1, MKRN1, MKRN2, MKRN3, MKX, MLLT1, MLLT3, MLX, MLXIP, MLXIPL, MNT, MNX1, MRPL28, MRRF, MSC, MSGN1, MST1R, MSX1, MSX2, MTA1, MTA2, MTA3, MXD1, MXD3, MXD4, MXI1, MYB, MYBL1, MYBL2, MYC, MYCN, MYF5, MYF6, MYNN, MYOD1, MYOG, MYSM1, MYT1, MYT1L, MZF1, NANOG, NCOA1, NCOA2, NCOA3, NCOR1, NCOR2, NEUROD1, NEUROD2, NEUROD4, NEUROD6, NEUROG1, NEUROG2, NEUROG3, NFAT5, NFATC1, NFATC2, NFATC3, NFATC4, NFE2, NFE2L1, NFE2L2, NFE2L3, NFIA, NFIB, NFIC, NFIL3, NFIX, NFKB1, NFKB2, NFRKB, NFX1, NFXL1, NFYA, NFYB, NFYC, NHLH1, NHLH2, NKRF, NOBOX, NOC3L, NOC4L, NOTO, NPAS1, NPAS2, NPAS3, NPAS4, NR0B1, NR0B2, NR1D1, NR1D2, NR1H2, NR1H3, NR1H4, NR1I2, NR1I3, NR2C1, NR2C2, NR2E1, NR2E3, NR2F1, NR2F2, NR2F6, NR3C1, NR3C2, NR4A1, NR4A2, NR4A3, NR5A1, NR5A2, NR6A1, NRF1, NRK, NRL, NUFIP1, NUP42, OLIG1, OLIG2, OLIG3, ONECUT1, ONECUT2, ONECUT3, OSR2, OTOP3, OTP, OTX1, OTX2, OVOL1, OVOL2, PARP12, PATZ1, PAWR, PAX1, PAX2, PAX3, PAX4, PAX5, PAX6, PAX7, PAX8, PAX9, PBRM1, PBX1, PBX2, PBX3, PBX4, PCGF6, PCSK6, PDS5B, PDX1, PGR, PHB2, PHF20, PHF21A, PHOX2A, PHOX2B, PITX1, PITX2, PITX3, PKHD1, PKHD1L1, PKNOX1, PKNOX2, PLAG1, PLAGL1, PLAGL2, PLEK, PLEK2, PLEKHA4, PLXNA1, PLXNA2, PLXNA3, PLXNA4, PLXNB1, PLXNB2, PLXNB3, PLXNC1, PLXND1, PMS1, POGK, POGZ, POLE3, POLE4, POLR2L, POU1F1, POU2F1, POU2F2, POU2F3, POU3F1, POU3F2, POU3F3, POU3F4, POU4F1, POU4F2, POU4F3, POU5F1, POU6F1, POU6F2, PPARA, PPARD, PPARG, PPP1R10, PPP1R13L, PPP2R3B, PRB3, PRB4, PRDM1, PRDM10, PRDM12, PRDM13, PRDM14, PRDM15, PRDM16, PRDM2, PRDM4, PRDM5, PRDM6, PRDM7, PRDM8, PRDM9, PREB, PRMT3, PROP1, PROX1, PROX2, PRR12, PRR3, PRRX1, PRRX2, PSMD11, PSMD12, PTF1A, RAD51, RAG1, RAPGEF3, RAPGEF4, RAPGEF5, RARA, RARB, RARG, RAX, RAX2, RBAK, RBM10, RBM20, RBM22, RBM26, RBM27, RBM5, RBM6, RBPJ, RBPJL, RC3H1, RC3H2, RCOR1, RCOR2, RCOR3, REL, RELA, RELB, RELL2, REPIN1, RERE, REST, RFX1, RFX2, RFX3, RFX4, RFX5, RFX6, RFX7, RFXANK, RGS11, RGS6, RGS7, RGS9, RHOXF1, RHOXF2, RHOXF2B, RIOK2, RLF, RNASE2, RNF113A, RNF113B, RNF114, RNF125, RNF138, RNF166, RORA, RORB, RORC, RPA4, RREB1, RUNX1, RUNX2, RUNX3, RXRA, RXRB, RXRG, SALL1, SALL2, SALL3, SALL4, SATB1, SATB2, SCAPER, SCML4, SCRT1, SCRT2, SEBOX, SEMA4A, SETBP1, SETDB1, SETDB2, SF3A2, SF3A3, SHOX, SHOX2, SHPRH, SIM1, SIM2, SIX1, SIX2, SIX3, SIX4, SIX5, SIX6, SKIL, SLC22A4, SLC2A4RG, SLC30A9, SLC39A10, SLC4A10, SMAD1, SMAD2, SMAD3, SMAD4, SMAD5, SMAD6, SMAD7, SMAD9, SMARCA1, SMARCA5, SMARCC1, SMARCC2, SMARCE1, SNAI1, SNAI2, SNAI3, SNAPC4, SOHLH1, SOHLH2, SORBS2, SOX1, SOX10, SOX11, SOX12, SOX13, SOX14, SOX15, SOX17, SOX18, SOX2, SOX21, SOX3, SOX30, SOX4, SOX5, SOX6, SOX7, SOX8, SOX9, SP1, SP100, SP110, SP140, SP2, SP3, SP4, SP5, SP6, SP7, SP8, SPDEF, SPI1, SPIB, SPIC, SRCAP, SREBF1, SREBF2, SRF, SRY, SSB, SSH1, SSH2, SSH3, SSRP1, ST18, STAT1, STAT2, STAT3, STAT4, STAT5A, STAT5B, STAT6, SUZ12, TAL1, TAL2, TAX1BP1, TBR1, TBX1, TBX10, TBX15, TBX18, TBX19, TBX2, TBX20, TBX21, TBX22, TBX3, TBX4, TBX5, TBX6, TBXT, TCEAL8, TCF12, TCF15, TCF19, TCF20, TCF21, TCF23, TCF24, TCF25, TCF3, TCF4, TCF7, TCF7L1, TCF7L2, TCFL5, TEAD1, TEAD2, TEAD3, TEAD4, TEF, TERF1, TERF2, TERF2IP, TFAM, TFAP2A, TFAP2B, TFAP2C, TFAP2D, TFAP2E, TFAP4, TFCP2, TFCP2L1, TFDP1, TFDP2, TFDP3, TFE3, TFEB, TFEC, TGIF1, TGIF2, TGIF2LX, TGIF2LY, THAP1, THAP10, THAP11, THAP2, THAP3, THAP4, THAP5, THAP6, THAP7, THAP8, THAP9, THRA, THRB, TIGD2, TIGD3, TIGD4, TIGD5, TIGD6, TIGD7, TIPARP, TLX1, TLX2, TLX3, TOE1, TOX, TOX2, TOX3, TOX4, TP53, TP63, TP73, TPRX1, TRAFD1, TRERF1, TRIM23, TRIM3, TRIM32, TRIT1, TRMT1, TRPS1, TSC22D1, TSC22D2, TSC22D3, TSC22D4, TSHZ1, TSHZ2, TSHZ3, TUB, TUT1, TUT4, TUT7, TWIST1, U2AF1, U2AF1L4, UBE2K, UBP1, UBR4, UBTF, UNCX, UNK, UNKL, USF1, USF2, USP39, VAX1, VAX2, VDR, VENTX, VEZF1, VPS72, VSX1, VSX2, WDHD1, WIZ, WNT8B, WT1, XBP1, XPA, YBX1, YBX2, YEATS2, YEATS4, YOD1, YY1, YY2, ZBED1, ZBED2, ZBED3, ZBED4, ZBP1, ZBTB1, ZBTB10, ZBTB11, ZBTB12, ZBTB16, ZBTB17, ZBTB2, ZBTB20, ZBTB22, ZBTB24, ZBTB25, ZBTB26, ZBTB3, ZBTB32, ZBTB33, ZBTB34, ZBTB35, ZBTB37, ZBTB38, ZBTB39, ZBTB4, ZBTB40, ZBTB41, ZBTB43, ZBTB44, ZBTB45, ZBTB46, ZBTB47, ZBTB48, ZBTB5, ZBTB6, ZBTB7A, ZBTB7B, ZBTB7C, ZBTB9, ZC3H10, ZC3H11A, ZC3H13, ZC3H14, ZC3H15, ZC3H18, ZC3H3, ZC3H4, ZC3H6, ZC3H7A, ZC3H7B, ZC3H8, ZC3HAV1, ZDHHC11, ZDHHC19, ZEB1, ZEB2, ZFAT, ZFHX2, ZFHX3, ZFHX4, ZFP1, ZFP14, ZFP2, ZFP28, ZFP3, ZFP30, ZFP36, ZFP36L1, ZFP36L2, ZFP37, ZFP41, ZFP42, ZFP57, ZFP62, ZFP64, ZFP82, ZFP90, ZFP91, ZFP92, ZFPM1, ZFPM2, ZFR, ZFR2, ZFX, ZFY, ZFYVE26, ZGPAT, ZHX1, ZHX2, ZHX3, ZIC1, ZIC2, ZIC3, ZIC4, ZIC5, ZIK1, ZIM2, ZIM3, ZKSCAN1, ZKSCAN2, ZKSCAN3, ZKSCAN4, ZKSCAN5, ZMAT1, ZMAT2, ZMAT3, ZMAT4, ZMAT5, ZNF10, ZNF100, ZNF101, ZNF107, ZNF114, ZNF117, ZNF12, ZNF121, ZNF124, ZNF132, ZNF133, ZNF134, ZNF135, ZNF136, ZNF138, ZNF14, ZNF140, ZNF141, ZNF142, ZNF143, ZNF146, ZNF148, ZNF154, ZNF155, ZNF157, ZNF16, ZNF160, ZNF165, ZNF169, ZNF17, ZNF174, ZNF175, ZNF177, ZNF18, ZNF180, ZNF181, ZNF182, ZNF184, ZNF189, ZNF19, ZNF195, ZNF197, ZNF2, ZNF20, ZNF200, ZNF202, ZNF205, ZNF207, ZNF208, ZNF211, ZNF212, ZNF213, ZNF214, ZNF215, ZNF217, ZNF219, ZNF22, ZNF221, ZNF222, ZNF223, ZNF224, ZNF226, ZNF227, ZNF229, ZNF23, ZNF230, ZNF232, ZNF233, ZNF234, ZNF235, ZNF236, ZNF239, ZNF24, ZNF248, ZNF25, ZNF250, ZNF251, ZNF253, ZNF254, ZNF256, ZNF257, ZNF26, ZNF260, ZNF263, ZNF264, ZNF266, ZNF267, ZNF268, ZNF273, ZNF274, ZNF275, ZNF276, ZNF277, ZNF28, ZNF280A, ZNF280B, ZNF280C, ZNF280D, ZNF281, ZNF282, ZNF283, ZNF284, ZNF286A, ZNF287, ZNF292, ZNF296, ZNF3, ZNF30, ZNF300, ZNF302, ZNF304, ZNF311, ZNF316, ZNF317, ZNF318, ZNF319, ZNF32, ZNF320, ZNF324, ZNF326, ZNF329, ZNF331, ZNF333, ZNF334, ZNF335, ZNF337, ZNF33A, ZNF33B, ZNF34, ZNF341, ZNF343, ZNF345, ZNF346, ZNF347, ZNF35, ZNF350, ZNF354A, ZNF354B, ZNF354C, ZNF358, ZNF362, ZNF365, ZNF366, ZNF367, ZNF37A, ZNF382, ZNF383, ZNF384, ZNF385A, ZNF385B, ZNF385C, ZNF385D, ZNF391, ZNF394, ZNF395, ZNF396, ZNF398, ZNF404, ZNF407, ZNF408, ZNF41, ZNF410, ZNF414, ZNF415, ZNF416, ZNF417, ZNF418, ZNF419, ZNF420, ZNF423, ZNF425, ZNF426, ZNF428, ZNF429, ZNF43, ZNF430, ZNF431, ZNF432, ZNF433, ZNF436, ZNF438, ZNF439, ZNF44, ZNF440, ZNF441, ZNF442, ZNF443, ZNF444, ZNF445, ZNF446, ZNF449, ZNF45, ZNF451, ZNF454, ZNF460, ZNF461, ZNF462, ZNF467, ZNF468, ZNF470, ZNF471, ZNF473, ZNF474, ZNF479, ZNF48, ZNF480, ZNF483, ZNF484, ZNF485, ZNF486, ZNF487, ZNF488, ZNF490, ZNF491, ZNF493, ZNF496, ZNF497, ZNF500, ZNF501, ZNF502, ZNF503, ZNF506, ZNF507, ZNF510, ZNF511, ZNF512, ZNF512B, ZNF513, ZNF514, ZNF516, ZNF517, ZNF518A, ZNF518B, ZNF519, ZNF521, ZNF524, ZNF526, ZNF527, ZNF528, ZNF529, ZNF530, ZNF532, ZNF536, ZNF540, ZNF541, ZNF543, ZNF544, ZNF546, ZNF547, ZNF548, ZNF549, ZNF550, ZNF551, ZNF552, ZNF554, ZNF555, ZNF556, ZNF557, ZNF558, ZNF559, ZNF560, ZNF561, ZNF562, ZNF563, ZNF564, ZNF565, ZNF566, ZNF567, ZNF568, ZNF569, ZNF57, ZNF570, ZNF571, ZNF572, ZNF573, ZNF574, ZNF575, ZNF576, ZNF577, ZNF578, ZNF579, ZNF580, ZNF581, ZNF582, ZNF583, ZNF584, ZNF585A, ZNF585B, ZNF586, ZNF587, ZNF589, ZNF592, ZNF593, ZNF594, ZNF595, ZNF596, ZNF597, ZNF598, ZNF599, ZNF600, ZNF605, ZNF606, ZNF607, ZNF608, ZNF609, ZNF610, ZNF611, ZNF613, ZNF615, ZNF616, ZNF618, ZNF619, ZNF620, ZNF621, ZNF622, ZNF623, ZNF624, ZNF625, ZNF626, ZNF627, ZNF628, ZNF629, ZNF638, ZNF639, ZNF641, ZNF644, ZNF646, ZNF648, ZNF649, ZNF652, ZNF653, ZNF654, ZNF655, ZNF658, ZNF660, ZNF662, ZNF664, ZNF665, ZNF667, ZNF668, ZNF669, ZNF670, ZNF671, ZNF672, ZNF674, ZNF675, ZNF676, ZNF677, ZNF678, ZNF679, ZNF680, ZNF681, ZNF682, ZNF683, ZNF684, ZNF687, ZNF688, ZNF689, ZNF69, ZNF691, ZNF692, ZNF695, ZNF696, ZNF697, ZNF699, ZNF7, ZNF70, ZNF700, ZNF701, ZNF703, ZNF704, ZNF705A, ZNF705D, ZNF706, ZNF707, ZNF708, ZNF709, ZNF71, ZNF710, ZNF711, ZNF713, ZNF714, ZNF716, ZNF717, ZNF718, ZNF721, ZNF738, ZNF74, ZNF740, ZNF746, ZNF747, ZNF749, ZNF750, ZNF75A, ZNF75D, ZNF76, ZNF761, ZNF763, ZNF764, ZNF765, ZNF766, ZNF768, ZNF77, ZNF770, ZNF771, ZNF772, ZNF773, ZNF774, ZNF775, ZNF776, ZNF777, ZNF778, ZNF780A, ZNF780B, ZNF782, ZNF783, ZNF784, ZNF786, ZNF787, ZNF789, ZNF79, ZNF790, ZNF791, ZNF792, ZNF793, ZNF799, ZNF8, ZNF80, ZNF800, ZNF804A, ZNF804B, ZNF805, ZNF808, ZNF81, ZNF821, ZNF823, ZNF827, ZNF829, ZNF83, ZNF830, ZNF831, ZNF835, ZNF836, ZNF837, ZNF839, ZNF84, ZNF841, ZNF843, ZNF845, ZNF846, ZNF85, ZNF875, ZNF90, ZNF91, ZNF92, ZNF93, ZNF98, ZNF99, ZNFX1, ZRSR2, ZSCAN1, ZSCAN10, ZSCAN12, ZSCAN16, ZSCAN18, ZSCAN2, ZSCAN20, ZSCAN21, ZSCAN22, ZSCAN23, ZSCAN29, ZSCAN4, ZSCAN5A, ZSCAN5B, ZSCAN5C, ZUP1, ZXDA, ZXDB, ZXDC, ZZZ3
